Source: Rummagene, which extracts columns of genes from supplementary tables. Genes are given as human symbols even where the study used another organism, and not in the table's order.

Genes (308): ABCB4, ABCC3, ACADS, ACSF3, ACSS3, ADARB2, ADM2, AEBP1, AGAP1, AKAP12, ALS2CL, ANKRD33B, ANKRD35, APBB1IP, ARHGEF26, ARRDC4, ATAT1, ATP5MC2, B3GALT4, BAHCC1, BCL2, BCL6, BSX, CACNA1A, CACNA1H, CACNG1, CACNG7, CAMTA1, CAPS, CARD11, CATSPERT, CAVIN1, CAVIN3, CCDC197, CCN1, CD4, CDH22, CDYL, CEND1, CHRNB1, CLIC6, COL11A2, COL16A1, COL2A1, COL9A3, COTL1, CPA2, CPLX2, CRB2, CRPPA, CRTAC1, CRYM, CSPG4, CTNNA2, CTSZ, CUX2, CXCL12, CXCR1, CYP1A1, CYP26A1, CYP27A1, CYTH3, DAAM2, DAZAP2, DDAH2, DDR1, DDR2, DIP2C, DKK3, DRC11, DSC3, DSE, DTX3, DYRK1B, ECE1, EGR4, EIF2AK4, EOMES, EPB41, ERBB2, ERICH3, ESRP1, ETV1, EXPH5, FAAH, FAM13C, FAM184B, FAM20C, FBRSL1, FFAR4, FGFRL1, FIGNL2, FOXB1, FOXG1, FOXO6, FRZB, GABRB3, GALM, GALR1, GLI3, GNL1, GOLT1A, GP5, GPR150, GPR37, GPR63, GRAMD2A, GREM2, GRIN2A, GRM3, GSC, GSDME, H3C11, H4C13, HERC5, HES7, HIF3A, HLA-DRA, HOXB13, HSD11B2, HYDIN, ICOS, IFITM5, IFNLR1, IFT56, IGF1R, IGF2BP3, INA, INSM1, IRF4, ISYNA1, ITGA7, ITGB4, IVD, JAK3, KCNMA1, KCNQ4, KCTD2, KDR, KHDRBS2, KIAA0930, KIAA1217, KIF7, KLF14, KNDC1, KRT27, KRT76, KRTAP17-1, KRTAP4-3, LHFPL5, LIMD1, LITAF, LMF1, MAD1L1, MAFB, MANEAL, MAP7, MAPK8IP1, MEIS2, MGMT, MKNK2, MKRN3, MOS, MROH6, MTMR11, MXRA8, MYD88, MYLK4, MYO5C, MYOD1, MYT1L, NALCN, NAT16, NAV2, NFIX, NHLRC1, NHSL1, NIPSNAP1, NKX2-8, NOX5, NPR1, NPR3, NR5A2, NRN1, NTN3, NUDT1, OBI1, OCSTAMP, ODAD3, OR2V2, PBX2, PBXIP1, PCLAF, PCYT2, PDCL2, PDE11A, PDK2, PDLIM2, PEMT, PERP, PGBD1, PHF21B, PHYHIP, PIWIL3, PKD2L1, PKP1, PLCXD2, PLEKHG6, PLEKHN1, PNPLA3, POLD2, POM121L2, PPIL2, PPP1R9A, PRDM16, PRKCZ, PROCA1, PRSS50, PTGER4, PTPRN2, PTPRR, RAB34, RAB8A, RAET1G, RAP1GAP, RARB, RBFOX1, RCBTB2, RGL3, RIPOR2, RNF17, RP1, RPH3A, SALL3, SAMD14, SCARA5, SECTM1, SERPINB1, SERPINB9, SERTM1, SETD6, SFMBT2, SFTA2, SGTA, SH3PXD2B, SHC4, SKI, SKIDA1, SLC16A13, SLC17A9, SLC19A3, SLC29A1, SLC32A1, SLC5A8, SLC68A1, SLC6A18, SLC6A19, SLC6A3, SLC6A5, SLC7A7, SLFN11, SLFN12L, SMO, SNAPC4, SNTG2, SOX11, SPMIP6, SPTBN1, SVIL, SYNGAP1, SYT9, TAPBP, TBCA, TBX1, TBX4, TCERG1L, TCF3, TESK2, TESMIN, TGFB2, TGM6, TIMP2, TMEM88, TMEM9, TNFRSF13C, TNXB, TPBG, TPPP3, TRIM17, TRIM31, TRIP10, TRPV3, UGT8, VARS2, VAX1, VGF, VSX1, VWCE, WHRN, WT1, YBX3, ZBTB22, ZC3H12D, ZFYVE28, ZNF365, ZNF467, ZNF732, ZSCAN18
Column: 41467_2022_31488_MOESM10_ESM.xlsx-TCGA_Cutaneous_crude_model-Gene
Caption: In BCH melanomas, of the 2**6**  Supplementary Data 6

Genes (9): ERICH3, FIGNL2, HOXC9, IFNLR1, MGMT, SLC68A1, SLC6A18, SLFN12L, ZNF732
Column: 41467_2022_31488_MOESM25_ESM.xlsx-Melanoma_specific_survival-Unnamed_4
Caption: with survival in BCH after adjustment for multiple testing (FDR < 0.05) (Supplementary Data **21**)  Supplementary Data 21

Genes (1558): A4GALT, AARD, ABCA3, ABCA4, ABCB5, ABCC1, ABI3BP, ABLIM2, ABR, ABTB3, ACKR3, ACOT7, ACOX2, ACOXL, ACTA1, ACTG2, ACVR1B, ACY3, ACYP2, ADA2, ADAM2, ADAMTS1, ADAMTS13, ADAMTS16, ADAMTS19, ADAMTSL1, ADAMTSL2, ADAMTSL5, ADAR, ADARB2, ADGRA2, ADGRB1, ADGRB2, ADGRD1, ADGRG5, ADGRL3, ADGRV1, ADH1B, ADH1C, ADIPOR1, ADPRHL1, ADRA1A, ADRA2B, ADRA2C, AFP, AGAP1, AGAP3, AGO2, AGTR1, AHRR, AIM2, AIPL1, AJAP1, AK8, AKIRIN1, AKT3, ALDH3A1, ALG14, ALOX12B, ALX4, AMPD2, AMZ1, ANK1, ANKFN1, ANKRD33B, ANKRD65, ANKRD66, ANO5, ANO9, ANPEP, ANXA3, ANXA6, AOAH, AP2A2, AP5Z1, APBB1IP, APC2, APOBEC1, APOF, ARF6, ARFGAP1, ARHGAP20, ARHGAP22, ARHGAP45, ARHGEF10, ARHGEF4, ARID3B, ARK2N, ARL1, ARL10, ARL6, ARMC9, ARPP21, ASB5, ASIC2, ASIC4, ASNS, ASTN1, ASXL1, ATAD3B, ATCAY, ATF6B, ATG2B, ATP10A, ATP11A, ATP13A4, ATP2B4, ATP4A, ATP4B, ATP5F1A, ATP5F1E, ATP5IF1, ATP9A, ATXN7L2, B3GNT7, B3GNT9, B4GALNT1, BAHCC1, BAHD1, BAIAP2, BAMBI, BANK1, BANP, BARHL2, BARX2, BCAR1, BCAT2, BCL2A1, BCL2L11, BCR, BEND4, BEST3, BFSP2, BICDL2, BICRAL, BMAL1, BMF, BMP1, BMP3, BMP7, BMP8A, BNIP3, BOC, BOLL, BPNT1, BRINP2, BRINP3, BRSK2, BTBD19, BTBD8, BTC, BTNL2, C10orf71, C10orf90, C12orf75, C1orf159, C1orf198, C20orf203, C2orf72, C3, C3orf18, C3orf62, C6orf132, CA3, CA8, CABP2, CACHD1, CACNA1D, CACNA1E, CACNA2D3, CACNB2, CACNG2, CACNG3, CACNG8, CADM3, CALCB, CALCR, CALD1, CAMK1G, CAMK2B, CAMTA1, CAPN13, CARD14, CARMIL2, CARTPT, CASP8, CASP9, CASR, CASS4, CAST, CBX4, CBX5, CBX8, CCDC107, CCDC127, CCDC149, CCDC17, CCDC3, CCDC57, CCDC62, CCDC68, CCDC70, CCL11, CCN1, CCN4, CCNO, CCNP, CCSER1, CD177, CD1B, CD1C, CD1E, CD200, CD247, CD300LG, CD33, CD34, CD38, CD5L, CD6, CD80, CDC42BPA, CDC42BPB, CDCA7L, CDH1, CDH11, CDH20, CDH3, CDK14, CDK15, CDKL2, CDKN1B, CDS1, CELF2, CELF4, CELSR1, CEND1, CENPE, CENPU, CENPV, CEP72, CEP78, CERS2, CETN1, CFAP299, CFAP46, CFAP91, CFAP92, CFLAR, CGNL1, CGREF1, CHAT, CHD8, CHIT1, CHRM1, CHRM3, CHRNB2, CHRNB4, CHST8, CILP2, CIMAP2, CIMIP1, CIMIP2C, CIT, CITED2, CLDN22, CLDN5, CLGN, CLIC5, CLIC6, CLPSL1, CLU, CLUH, CMIP, CMTR2, CMYA5, CNDP1, CNTN1, CNTN2, COCH, COL11A2, COL12A1, COL13A1, COL18A1, COL21A1, COL22A1, COL23A1, COL27A1, COL4A2, COL5A1, COL6A5, COL7A1, COLEC11, COMMD9, COMP, COX20, CPA6, CPE, CPN1, CPNE7, CPQ, CPXM2, CR1, CR1L, CRABP2, CRACR2A, CREB5, CREBZF, CRK, CRYBA4, CRYBB2, CSF2RB, CSF3R, CSMD1, CSPG4, CSPG5, CSRNP1, CSTPP1, CTAGE1, CTBP1, CTBP2, CTNND2, CTPS1, CTR9, CTSZ, CWH43, CXCL12, CXCL3, CXCR2, CXXC5, CYB561, CYB561D1, CYP1A1, CYP2A13, CYP2B6, CYP3A4, CYP7B1, CYS1, CYTH1, CYTL1, CYYR1, DAAM2, DACH1, DAO, DAXX, DCAF5, DCAKD, DCC, DCTD, DCTN1, DCTN2, DDAH1, DDC, DDR1, DDX27, DEFA4, DEFB126, DENND2B, DGKD, DHRS7C, DIDO1, DIO3, DIP2C, DKK2, DLC1, DLG2, DLGAP2, DLGAP3, DLL3, DLL4, DLX4, DLX5, DMPK, DMRT1, DMRT3, DNAH10, DNAH11, DNAH2, DNAH5, DNAH6, DNAH9, DNAJC17, DNAL1, DNALI1, DNHD1, DNMT3B, DPP6, DPRX, DPYSL2, DRC1, DRD4, DROSHA, DSCAM, DSCAML1, DSG3, DTD1, DTHD1, DTX4, DTYMK, DUSP5, DYNAP, E2F7, EBF3, ECHDC1, ECSCR, EFHD1, EGR1, EIF2AK4, EIF4A2, ELAPOR2, ELAVL1, ELF2, ELF5, ELMO1, ELMO3, ELN, ELP3, EMID1, EMX1, EN2, ENPEP, ENTPD8, ENTREP2, EPHA10, EPHA3, EPO, EPSTI1, ERCC1, EREG, ERICH1, ERICH3, ERMN, ESM1, ESR1, ESRRB, ESRRG, ETS1, ETS2, EVX2, EXD3, EXOC3, EXPH5, EXT2, EXTL3, F10, FAAP20, FAM107A, FAM107B, FAM111A, FAM111B, FAM135B, FAM13C, FAM149A, FAM180A, FAM180B, FAM193A, FAM20C, FAM221A, FAM241B, FAT1, FBRSL1, FBXL19, FBXL5, FBXL7, FBXO33, FBXO47, FCGR2B, FER, FER1L6, FERMT1, FERMT2, FES, FFAR4, FGD3, FGF23, FGFBP3, FHIP2A, FIGLA, FIGNL2, FIP1L1, FKBPL, FLT4, FMOD, FNIP2, FOXD2, FOXJ2, FOXJ3, FPR3, FREM2, FRK, FRMD4A, FRMD4B, FSCN2, FSD1, FSHB, FSHR, FUCA1, FUT9, FZD3, GABRA1, GABRA6, GABRB1, GABRG1, GABRR3, GAD1, GAK, GALE, GALNT9, GALR1, GAP43, GAS7, GATA4, GCNT2, GCSAML, GDAP1L1, GDF6, GET1, GFAP, GFI1, GFRA2, GFRA3, GGA2, GINS4, GIPR, GJA3, GJC1, GK2, GLI3, GLP1R, GLRX3, GLTP, GLYATL2, GNAI3, GNAS, GNG11, GNG4, GNG7, GNMT, GOLGA3, GOLM2, GOLT1A, GPBAR1, GPC1, GPHA2, GPI, GPM6A, GPR149, GPR39, GPRIN1, GPX3, GPX5, GPX6, GRAMD1B, GRB2, GREM2, GRHL1, GRIN2A, GRM3, GRM6, GRM7, GRM8, GRPEL1, GSC2, GSDMB, GSDMD, GSE1, GSX1, GTF3C1, GUCY1A2, GUCY1B1, GYS1, H1-3, H2AC4, H2AC7, H2AJ, H2BC3, H3C11, H3C2, H3C4, H3C8, H4C13, H4C4, H4C5, HAAO, HADH, HAO1, HAPLN1, HAS3, HBB, HCAR1, HDAC4, HDAC9, HDIP1, HELT, HELZ2, HERC5, HERC6, HES5, HGF, HIC1, HLA-DQA2, HLA-DQB1, HLA-DQB2, HLX, HMGB2, HMX2, HMX3, HNRNPD, HOOK1, HOXA2, HOXB7, HOXD10, HOXD13, HPF1, HPSE2, HRH2, HS3ST3B1, HSD17B12, HSP90AB1, HSPA12A, HSPG2, HTR3A, HYAL1, HYDIN, ICE1, IER3, IER5, IFNGR2, IFNLR1, IGDCC3, IGFBP3, IGFBP5, IGFL4, IGSF9B, IKZF1, IKZF3, IL17REL, IL23A, IMPDH1, INA, INAFM2, INPP4A, INPP4B, INPP5A, INSR, INTS1, IPO7, IQANK1, IQCE, IQCF2, IQCF3, IQSEC3, IRX4, ISL1, ISM1, ISM2, ITGA4, ITGB7, ITIH5, ITM2C, ITPK1, ITPRIPL1, IVD, IZUMO1, JADE2, JAK3, JAKMIP3, JARID2, JCAD, JPH3, JPH4, KAZALD1, KCNA5, KCNAB1, KCNB1, KCND3, KCNG1, KCNG4, KCNH6, KCNH8, KCNIP1, KCNJ14, KCNJ16, KCNK10, KCNMA1, KCNN1, KCNQ1, KCNQ2, KCNQ4, KCTD16, KCTD9, KHDC1, KIAA0513, KIAA1217, KIF13B, KIF17, KIF19, KIF1A, KIF26A, KIFC1, KL, KLF16, KLHDC7A, KLHDC9, KLHL11, KLHL30, KLHL33, KLHL8, KLK10, KLK13, KLK4, KMT5B, KNDC1, KRABD3, KRCC1, KRTAP4-11, L3MBTL1, LANCL1, LARGE1, LCE1A, LCE1B, LCE6A, LDHD, LDLRAD4, LELP1, LEMD1, LGR6, LHFPL2, LHX9, LIF, LILRA1, LILRA4, LIN28A, LIN54, LIPG, LMNTD1, LMO4, LMTK2, LMTK3, LMX1A, LONRF2, LOXHD1, LPCAT1, LPIN1, LRFN1, LRFN2, LRMDA, LRP1B, LRP2, LRP4, LRRC14B, LRRC3, LRRC4B, LRRC4C, LRRC71, LRRC8E, LSMEM1, LSP1, LTB, LTBP1, LTBP2, LTO1, LUC7L3, LY6G5C, LYNX1, LYPD5, LZTS1, MAD1L1, MAFA, MAFK, MAGI1, MANSC1, MAP1B, MAP1LC3B2, MAP3K1, MAP3K10, MAP3K5, MAP4K4, MAPK11, MAPK3, MAPK4, MAPK8IP3, MARK1, MAST2, MAST4, MAT1A, MBD3L1, MBOAT2, MBP, MC3R, MCF2L, MCIDAS, MECOM, MED10, MEGF10, MEGF6, MELTF, MESP2, METTL24, METTL9, MFAP2, MFAP4, MFGE8, MFN1, MGA, MGAT1, MGMT, MGST2, MICALL2, MICB, MINPP1, MKKS, MLKL, MLLT1, MMD2, MMP11, MMP15, MMP9, MOBP, MOG, MORF4L1, MORN1, MORN3, MOV10L1, MPPED2, MPZL3, MRGBP, MRPL14, MRPL19, MRPL23, MRPL36, MT2A, MTA2, MTCL2, MTFR1, MTHFD1L, MTMR7, MTUS1, MTUS2, MUC5AC, MUCL3, MX1, MXRA8, MYBPC2, MYH10, MYH3, MYL1, MYL3, MYL5, MYLK2, MYO10, MYO18A, MYO7A, MYOCD, MYT1L, N4BP3, NAA11, NAB1, NACA2, NAF1, NANOG, NAP1L1, NAV2, NDRG1, NDUFS6, NEDD4L, NEFL, NEK6, NELL1, NES, NEURL4, NEUROD2, NEUROD4, NEUROD6, NFATC1, NFIA, NFIC, NFIX, NFKBIA, NFKBIZ, NGB, NGEF, NHLRC1, NHSL3, NID1, NINL, NIPAL2, NKX6-2, NKX6-3, NLRP14, NLRP3, NLRP7, NLRP9, NME5, NMUR1, NOD2, NOL3, NOL4, NOM1, NOTCH4, NOTO, NPFFR2, NPHP4, NPM3, NPPB, NPTX1, NPTX2, NPY, NPY1R, NR2E1, NREP, NRG1, NRG4, NRP2, NRXN2, NRXN3, NT5C1A, NTM, NUDT13, NUP155, NXF1, NXN, NXPH1, NXPH2, NYAP1, NYAP2, OAF, OBSCN, OCA2, OCM2, ODAD3, OGFOD3, OLFML2B, OLIG3, OPALIN, OPCML, OPRM1, OR10A4, OR14A16, OR1E2, OR1S1, OR2B11, OR2D2, OR2G6, OR2M5, OR2T33, OR2T6, OR4N5, OR51E1, OR5B12, OR5B3, OR8S1, OR9Q1, OR9Q2, OSBPL5, OSBPL9, OTOG, OVOL1, P2RX1, P2RX3, P2RY2, PALM, PANX2, PAPPA2, PARK7, PARM1, PASK, PATJ, PAX1, PAX2, PAX3, PAX6, PAX7, PBX1, PBX4, PBXIP1, PCDH20, PCDH8, PCGF3, PCNX2, PCSK5, PDCD7, PDE10A, PDE1C, PDZD2, PDZRN4, PEAK1, PEBP4, PER3, PERP, PFDN4, PGBD2, PHACTR1, PHACTR2, PHYHD1, PIEZO2, PIGV, PIP4K2A, PITPNM3, PITX2, PKHD1L1, PKP1, PKP3, PLA2G12B, PLA2G4E, PLA2G7, PLAAT1, PLAAT5, PLAC8, PLAGL1, PLCB2, PLCB4, PLCXD3, PLEC, PLEKHB1, PLEKHG4B, PLEKHG5, PLEKHO1, PLK5, PLPP7, PLSCR1, PLXNA2, PLXND1, PNN, PODN, POLD2, POLR2A, POM121L2, PON2, PON3, POPDC3, POU4F2, POU6F2, PPARGC1B, PPID, PPIH, PPM1H, PPM1M, PPP1R11, PPP1R18, PPP2R2D, PRDM1, PRDM14, PRDM16, PRDM2, PRDX6, PRKAG2, PRKAR1B, PRKCZ, PRKD2, PRKG2, PRMT2, PROCA1, PROKR2, PRR14, PRRG4, PRRT1, PRSS23, PRTN3, PSAT1, PSMA1, PTF1A, PTGFR, PTGR3, PTHLH, PTN, PTP4A3, PTPN12, PTPRE, PTPRN2, PTPRR, PTPRS, PTPRU, PUM1, QSER1, QTGAL, QTMAN, RAB3C, RAI1, RALYL, RANBP3L, RAP1GAP2, RAPGEF2, RAPGEF5, RASA3, RASD2, RASGRP1, RASGRP2, RASL10A, RASSF2, RASSF6, RBCK1, RBM20, RBM43, RBM4B, RCAN2, RCC2, RDH13, REC114, RER1, RERE, RETNLB, REXO1, RFESD, RFLNA, RFT1, RGMA, RGS12, RGS20, RGS4, RHAG, RHOD, RIIAD1, RIMBP2, RIMS1, RIN2, RIPK4, RIT2, RND3, RNF122, RNF157, RNF182, RNF208, RNF216, RNF39, RNH1, RNLS, ROBO1, ROBO3, RPEL1, RPF1, RPH3AL, RPL24, RPL3, RPL41, RPS18, RPTOR, RRP15, RSPO1, RSU1, RTL1, RTTN, RUBCNL, RUFY1, RUNX1T1, RUNX3, RXRG, S100A16, S100A2, S100A4, SACK1B, SALL1, SALL3, SAMHD1, SBF2, SBNO2, SCAMP2, SCART1, SCCPDH, SCD5, SCGB2B2, SCIN, SCN4A, SCN7A, SCNN1G, SCRIB, SCT, SDCBP2, SDK1, SEC14L1, SEC23B, SELENBP1, SELP, SEMA4C, SEMA5A, SEMA5B, SEMA6D, SENP5, SERPINB8, SERPINE1, SERPINE2, SERTAD3, SETBP1, SF3B2, SFPQ, SFRP1, SGCG, SGTA, SH2B2, SH3BP4, SH3PXD2A, SH3RF2, SH3RF3, SH3TC1, SHANK2, SHISA2, SHISAL2A, SHROOM3, SIAH3, SIGLEC10, SIGLEC12, SIGLEC8, SIM1, SIM2, SIPA1L1, SKAP1, SKI, SLAMF9, SLC10A7, SLC12A4, SLC12A6, SLC12A7, SLC12A8, SLC14A2, SLC16A12, SLC16A3, SLC16A5, SLC16A8, SLC17A9, SLC1A4, SLC1A6, SLC22A16, SLC24A4, SLC26A9, SLC34A1, SLC35C1, SLC35D4, SLC35F2, SLC35F3, SLC35G2, SLC38A10, SLC39A8, SLC41A3, SLC43A3, SLC44A4, SLC45A4, SLC46A3, SLC4A10, SLC51B, SLC52A1, SLC5A11, SLC5A7, SLC68A1, SLC6A17, SLC6A18, SLC6A19, SLC6A20, SLC6A3, SLC6A5, SLC6A7, SLC7A10, SLC7A2, SLC8A1, SLC8A2, SLC8A3, SLC9A3, SLC9B1, SLC9D1, SLFN11, SLFN12L, SLFN13, SLIT3, SLN, SLPI, SMAD6, SMAD7, SMCP, SMIM3, SMIM45, SMOC2, SNAP47, SNORC, SNRNP48, SNTG2, SNX8, SORBS2, SORCS2, SOWAHC, SOX14, SP140L, SP5, SP7, SP8, SPAG1, SPAG17, SPATA2L, SPATA4, SPC25, SPEF1, SPG7, SPINK2, SPINT3, SPINT4, SPMIP10, SPO11, SPOCD1, SPRED1, SPRED2, SPRED3, SREBF1, SRSF5, SRSF6, SSBP3, SST, SSTR3, SSUH2, ST18, ST6GAL2, ST8SIA4, STAB2, STAP2, STC1, STIL, STK3, STK31, STK32C, STK33, STON2, STOX2, STPG1, STPG2, SV2A, SYBU, SYCP1, SYCP2, SYN3, SYNE2, SYNGR1, SYNGR2, SYPL1, SYT1, SYT16, SYT17, TAC1, TACC2, TACR3, TAF4, TAFA2, TAGLN2, TAGLN3, TAPBP, TBC1D1, TBC1D17, TBC1D20, TBC1D5, TBCD, TBR1, TBX15, TBX18, TBX20, TBX3, TBX5, TBXT, TCEA2, TCERG1L, TCF23, TCF7, TCHH, TDRD12, TEC, TENM2, TENT5B, TERT, TESPA1, TET3, TEX2, TEX30, TFAP2D, TFF3, TG, TGM1, THBS1, THBS2, THSD7B, THUMPD2, TLE2, TLR5, TM4SF5, TM6SF1, TMC8, TMCO5A, TMEM100, TMEM108, TMEM131, TMEM132B, TMEM145, TMEM151A, TMEM184B, TMEM196, TMEM200B, TMEM209, TMEM235, TMEM240, TMEM247, TMEM63A, TMPRSS13, TMPRSS6, TNFAIP3, TNFAIP8, TNFRSF21, TNFRSF4, TNFSF13B, TNK1, TNN, TNS3, TNXB, TOMM34, TOX2, TP53I11, TP73, TPD52L1, TPO, TPPP, TPST1, TRA2A, TRAF3, TRAM1L1, TRAPPC12, TRAPPC6B, TRAPPC9, TREM1, TRERF1, TRHR, TRIL, TRIM10, TRIM15, TRIM2, TRIM21, TRIM26, TRIM40, TRIM47, TRIM54, TRIO, TRIP12, TRPM1, TRPM4, TRPM8, TRPS1, TRPV3, TRPV4, TSC2, TSLIG3B, TSPAN12, TSPAN33, TTBK1, TTBK2, TTC3, TTC34, TTC39A, TUBB6, TUSC3, TWIST1, UBASH3B, UBB, UBE2D2, UBE2D3, UBE2E1, UBE2E3, UBE3A, UBXN11, UCP1, UGT3A2, ULBP3, UNCX, USP22, USP44, UTP3, UTS2, VAC14, VAMP8, VARS2, VAV1, VAV2, VAX2, VENTX, VIP, VIPR2, VPS52, VSNL1, VSTM1, VSTM5, VWA7, VWC2, WBP1L, WDFY3, WDR27, WDR76, WFDC12, WFDC5, WIPI2, WLS, WNK2, WNT5A, WRAP73, WSCD1, XKR4, XKR6, XRN2, YIF1A, YPEL5, YWHAB, ZBTB22, ZC3H3, ZCCHC14, ZDBF2, ZDHHC1, ZDHHC14, ZDHHC5, ZDHHC7, ZFP2, ZFP41, ZFP42, ZFP57, ZFP64, ZFP90, ZFR2, ZFYVE1, ZFYVE28, ZMAT4, ZMIZ1, ZMYM1, ZNF106, ZNF169, ZNF217, ZNF24, ZNF251, ZNF273, ZNF276, ZNF280B, ZNF354C, ZNF391, ZNF407, ZNF44, ZNF444, ZNF483, ZNF493, ZNF507, ZNF516, ZNF518B, ZNF521, ZNF532, ZNF536, ZNF620, ZNF682, ZNF7, ZNF732, ZNF735, ZNF771, ZNF804A, ZNF90, ZNF92, ZPBP, ZSCAN1, ZSCAN12, ZSCAN23, ZSWIM2, ZSWIM5, ZYG11B
Column: 41467_2022_31488_MOESM7_ESM.xlsx-BCH_Cutaneous_adjust1_model-Gene
Caption: 6: 1—Crude Model (Supplementary Data 2); 2—Adjusted Model 1 adjusted for sex (Supplementary Data **3**)  Supplementary Data 3

Genes (276): ABCC12, ABTB3, ACP7, ACTBL2, ACTN3, ADAMTS8, ADGB, ADGRG7, AGTR1, ALB, ALOX12B, ALPP, AMBN, ANKLE1, ANKRD55, ANO2, ANPEP, APOA2, APOBEC3A, APOBEC3A_B, ARG1, ARHGAP8, ASTN1, ATCAY, ATP1A4, ATP2B2, ATP6V0A4, ATP6V0D2, AWAT2, B3GALT5, BBOX1, BCO1, BEX1, BMP2, BPIFC, CACNG1, CACNG7, CALML5, CAMK1G, CAPN8, CASP14, CATSPERB, CCBE1, CCDC187, CCDC68, CCL15, CCL20, CCN6, CDH20, CDK5R2, CDSN, CEND1, CES5A, CHIT1, CLDN14, CLDN6, CLEC12B, CNTNAP4, COL11A1, COL6A5, COL7A1, CPB1, CPLX2, CPNE4, CPNE6, CRP, CRYGN, CST1, CST5, CST6, CTNND2, CXCL3, CXCL6, CYP19A1, DGAT2L6, DMBT1, DMRTA2, DNASE2B, DNER, DPEP3, DPPA2, DPPA4, DRD2, DSC1, EFCAB3, ELAVL2, ELFN2, EMX1, EZHIP, FAM163A, FAM180A, FAT3, FBXL16, FFAR1, FGF5, FLG2, FRZB, FUT6, G0S2, GABRR1, GAD1, GAGE2A, GAGE2B, GAGE8, GCSAML, GFRA2, GOLGA8S, GPAT2, GPAT3, GPR12, GPR150, GPX3, GREM2, GRIN2A, GRM1, GRPR, GTSF1, HAO1, HAO2, HAS1, HEPACAM, HS6ST3, HSD3B2, HTN3, HTR7, IL1A, INA, ISLR2, ITGA3, IYD, JPH3, KCNF1, KCNG4, KCNJ16, KCNU1, KLHDC8A, KLK1, KLK3, KPRP, KRT13, KRT2, KRT32, KRT4, KRT7, KRT85, KRTAP5-10, KRTAP5-7, KRTAP5-8, LCE5A, LRRC38, LTF, LY6G6C, MAFA, MAPK4, MATN3, MB, MLC1, MMP10, MMP7, MS4A15, MSH4, MYBPC1, MYEOV, MYOZ2, NALF1, NAPSA, NAT8, NDP, NETO1, NGEF, NHLH2, NKD2, NKX6-3, NMUR2, NOS1, NRXN1, NTM, NTSR1, OR2L13, OTOR, PAEP, PAGE2, PGC, PI16, PIGR, PKIB, PLA2G4D, PLEKHG4B, PNMA5, PON3, POU4F3, PRL, PROM1, PRR15L, PRR9, PSG11, PSG2, PTN, QRFPR, RBM46, RFPL2, RGS7, RHOXF1, RNF17, RORC, RTBDN, RXFP1, SACK1F, SCGB1D2, SCGB3A2, SCN2A, SCN7A, SCRT2, SDC1, SERPINA12, SERPINB7, SERPINC1, SERPINE1, SERTM1, SERTM2, SEZ6L, SFRP5, SFTA2, SFTPA1, SFTPA2, SFTPB, SFTPD, SHD, SHISA9, SIGLEC15, SLC13A3, SLC14A1, SLC34A2, SLC38A8, SLITRK4, SMIM5, SMOC1, SOHLH1, SPRR2G, SYT8, SYT9, TAFA1, TCHH, TEKT5, TFDP3, TG, THSD7A, THSD7B, TLCD4, TM4SF20, TMEM100, TMEM125, TMEM132B, TMEM151A, TMEM200A, TMEM233, TMEM244, TMPRSS11A, TMPRSS11E, TNN, TRIM72, TRIML2, TRPC5, TSGA10IP, TSGA13, TSHR, VAT1L, VIP, VWC2, WFDC5, WNT5A, WNT7B, ZFP57, ZNF365, ZNF804A, ZPLD1
Column: 41467_2022_31488_MOESM19_ESM.xlsx-Differentially_expressed_genes-Supplementary_Data_15_Differentially_expressed_genes_comparing_non_UV-mutant_and_UV-mutant_in_TCGA_cohort
Caption: genes comparing non UV-mutant and UV-mutant cutaneous melanoma patients (p < 0.05, Supplementary Data **15**)  Supplementary Data 15

Genes (872): ABCA3, ABLIM2, ABR, ABRA, ABTB3, ACADL, ACKR1, ACOXL, ACTA1, ACTG1, ACTRT2, ADA2, ADAMTS1, ADAMTS19, ADAMTSL2, ADAMTSL5, ADARB2, ADCYAP1, ADGB, ADGRD1, ADGRV1, ADM, ADPRM, AGTR1, AHRR, AK8, ALCAM, ALDH3A1, ALG10, ALKAL2, AMER3, AMOTL2, AMZ1, ANKFN1, ANKRD53, ANKRD63, ANKRD65, ANKRD66, ANO5, ANO9, ANXA3, ANXA6, ANXA8, APBB1IP, APC2, APOBEC1, APOC1, AQP4, ARHGAP23, ARHGAP45, ARHGEF10, ARID1B, ARL10, ARPP21, ASIC2, ASNS, ATCAY, ATP10A, ATP11A, ATP11B, ATP13A4, ATP4B, ATP6V1B1, ATP9A, ATP9B, ATXN7L2, AVPR1B, B3GALNT1, B3GNT6, BAMBI, BARHL2, BBC3, BCAT2, BEST3, BFSP2, BLCAP, BMF, BMI1, BMP7, BNIP3, BOLA2, BOLL, BRD8, BRINP2, BTBD19, BTBD8, BTNL2, C10orf71, C10orf90, C11orf97, C17orf75, C1QB, C3orf18, C5orf63, C6orf132, CA13, CACNA2D3, CACNA2D4, CACNB2, CACNB4, CADM3, CADPS2, CALCA, CALCR, CAMK1, CAMK1G, CAPN13, CARD14, CARTPT, CASR, CBFA2T3, CBX4, CBX8, CCDC17, CCDC62, CCDC68, CCND1, CCNO, CCR6, CD177, CD1B, CD1C, CD1E, CD200, CD33, CD34, CD53, CD5L, CD6, CDH11, CDH20, CDH3, CDH6, CDK5, CEACAM20, CFAP299, CFAP92, CFLAR, CGB2, CHD7, CHL1, CHRM2, CHRNB2, CIMIP1, CITED2, CLEC12A, CLEC4E, CLGN, CLK4, CMYA5, CNDP1, CNTN2, CNTNAP5, COL12A1, COL18A1, COL22A1, COL25A1, COL6A5, COL7A1, COMP, COMTD1, CPA6, CPN1, CR1, CR1L, CR2, CRABP2, CRACR2A, CRACR2B, CRCT1, CRIP3, CRYBA4, CRYBB2, CRYBG1, CSMD1, CSPG4, CTAGE1, CTBP2, CTNND2, CTSB, CXXC5, CYP1B1, CYP2A13, CYP2E1, CYP51A1, CYTH1, CYTL1, DACH1, DAW1, DAXX, DCTN2, DDC, DDIT4L, DDX27, DEFA4, DEFB114, DIDO1, DIP2C, DIS3L, DLEU7, DLGAP2, DLGAP3, DNAH10, DNAH11, DNAH12, DNAH6, DNALI1, DNMT3B, DOK6, DPP4, DPP6, DPRX, DPY19L2, DRC1, DRD3, DRD4, DSCAML1, DSG3, DUS4L, DUSP1, EBF3, EFNA2, EGR1, EIF2AK4, EIF4A2, EIPR1, ENPEP, EOMES, EPHA10, EPHA3, EPO, EREG, ERICH3, ERVV-2, ESM1, ESR1, ESRRB, ESRRG, EXOC3, EXPH5, F10, FAM107A, FAM107B, FAM111A, FAM13C, FAM193A, FAM20C, FAM221A, FAM222A, FAM228B, FAM78B, FBXL7, FBXO47, FEZF1, FFAR4, FGF5, FGG, FIGLA, FIGNL2, FKBP6, FKBPL, FLT4, FMOD, FNIP2, FOXA2, FOXA3, FOXB2, FOXC2, FOXD2, FOXF2, FOXG1, FOXK1, FOXL1, FOXL2NB, FRMD4B, FSHR, FUCA1, FZD3, FZD6, GABRA1, GABRA2, GABRA6, GABRB2, GABRG1, GALNT9, GAP43, GATA4, GCSAML, GDF6, GFI1, GFRA3, GGT1, GIPR, GJA4, GK2, GNAO1, GNG11, GNGT1, GOLM2, GPC1, GPR149, GPR39, GPX5, GPX6, GRHL3, GRID2, GRIN2A, GRK4, GRM8, GSDMD, GSTT1, GTF2H4, GUCY1A2, H1-3, H2AC4, H2AC8, H2BC3, H3C11, H3C3, H4C13, H4C4, H6PD, HAPLN1, HAS3, HBB, HCAR1, HDAC4, HDDC2, HELT, HERC5, HERC6, HES5, HFE, HGF, HIF1A, HLA-DMA, HLA-DPA1, HLA-DPB1, HLA-DQA2, HLA-DQB1, HLA-DQB2, HLA-E, HLA-G, HMGCLL1, HMX2, HMX3, HOXB3, HOXB8, HOXB9, HOXC9, HOXD13, HPSE2, HS3ST3B1, HS6ST1, HSPA12A, HSPA2, HTR1F, HYAL2, IER3, IER5, IFNL2, IFNLR1, IGFBP5, IGSF10, IKZF1, IKZF3, IL12A, IL23A, INPP4B, INPP5A, INS-IGF2, INSIG1, IQCJ-SCHIP1, IQSEC3, IRX4, ISL1, ITGA4, ITGB7, ITM2C, ITPRIPL1, IZUMO1, JAG1, JAKMIP3, JAM3, KAZALD1, KCNA5, KCND3, KCNE1, KCNE3, KCNH1, KCNH6, KCNIP4, KCNMA1, KCNQ2, KCTD16, KHDC1, KIAA1217, KIZ, KLF16, KLHDC9, KLHL29, KLHL8, KLK13, KLK4, KLK6, KLLN, KNDC1, KPRP, KREMEN1, LCE1A, LCE1B, LCE1C, LCE1E, LCE1F, LCE6A, LDHD, LEP, LGALS8, LGR6, LHX1, LHX5, LIN28A, LIPG, LMX1A, LRATD2, LRFN1, LRFN2, LRFN5, LRP1B, LRP2, LRP4, LRRC3, LRRC4C, LRRC71, LRRC8E, LSMEM1, LTB, LTBP2, LY6G5C, LY6G6F, LYNX1, LYPD5, LZTS1, MAB21L4, MAD1L1, MAFB, MAFK, MAP4K1, MAP9, MAST1, MAST4, MATN4, MBD3L1, MBP, MCPH1, MECOM, MED10, MEIS2, MELTF, METTL24, MGAT1, MGAT5B, MGMT, MGST2, MICALL2, MICB, MKI67, MKRN3, MKX, MN1, MORN1, MORN3, MOV10L1, MPZL3, MRM1, MRPL36, MST1R, MTHFD1L, MTMR7, MTNR1A, MTUS2, MUC5B, MYADM, MYF6, MYH7, MYL5, MYO18A, MYO1C, MYO7A, MYT1L, N4BP3, NAA11, NANOG, NDUFAF6, NDUFS6, NELL1, NES, NEUROD6, NEXN, NFIX, NFKBIZ, NGF, NHLRC1, NINL, NIPAL3, NKX2-3, NKX2-5, NKX2-6, NKX6-2, NKX6-3, NLRP14, NLRP7, NLRP9, NMBR, NME5, NOG, NOL4, NPAS3, NPFFR2, NPHP4, NPY5R, NR2E1, NRIP2, NTM, NXN, NXPE3, NXPH1, NXPH2, OAF, OBSCN, OCA2, OLIG3, OPALIN, OPRM1, OR10A4, OR10A5, OR10G7, OR10K2, OR1E1, OR2B11, OR2G6, OR2T8, OR4N5, OR51E1, OR5H6, OR9Q1, OR9Q2, OS9, OSBP, P2RY2, PAK6, PAPPA2, PARK7, PARP8, PATJ, PAX1, PAX2, PAX3, PBX1, PBX4, PCDH20, PCDH8, PCDHA1, PCDHB15, PCDHGA1, PCED1B, PCSK5, PDGFD, PDGFRA, PDIA4, PDZD2, PER3, PERP, PHACTR1, PHGDH, PI4KB, PIGG, PITX2, PKHD1L1, PKP1, PLA2G4E, PLA2G7, PLBD1, PLEKHG5, POU3F3, POU4F2, POU6F2, PPP1R3E, PRAC2, PRDM1, PRDM14, PRDM16, PRDM2, PRDX2, PRICKLE2, PRKAR1B, PRKCZ, PRKG2, PRRG4, PRSS16, PSAT1, PSEN2, PSKH2, PSMB9, PTF1A, PTGR3, PTHLH, PTN, PTP4A3, PTPN21, PTPRE, PTPRN2, PTPRR, PTPRS, RAET1L, RALB, RAPGEF5, RASA3, RBP1, REC114, RETNLB, RGMA, RGS4, RHAG, RHOD, RIC3, RIIAD1, RIMS1, RIN2, RNASE4, RNF222, RNF39, RNH1, ROBO1, ROBO3, RPL23A, RPL3, RPRM, RPS18, RRAGC, RSPO2, RTL1, RUBCNL, RUFY1, RUNX1T1, RXRG, S100A16, SACK1B, SALL1, SALL3, SAMHD1, SBNO2, SCAMP2, SCCPDH, SCD5, SCIN, SCNN1G, SCUBE2, SDK1, SFMBT2, SH2B2, SH3PXD2A, SH3RF2, SHH, SHISA2, SHROOM3, SIGLEC12, SIGLEC8, SIM1, SIX2, SKAP1, SLAMF9, SLC12A8, SLC16A12, SLC17A9, SLC1A4, SLC1A6, SLC22A16, SLC24A4, SLC25A21, SLC25A27, SLC26A4, SLC26A9, SLC35D4, SLC35G2, SLC43A3, SLC44A4, SLC45A4, SLC46A3, SLC47A1, SLC52A1, SLC5A11, SLC5A7, SLC68A1, SLC6A18, SLC6A19, SLC6A20, SLC6A7, SLC7A10, SLC8A1, SLC8A2, SLC9A3, SLC9D1, SLCO3A1, SLFN11, SLFN12L, SLFN13, SLN, SMIM3, SMPDL3B, SNAP47, SNORC, SNPH, SNTG2, SORBS2, SORCS2, SOX5, SP4, SP8, SPAG1, SPAG17, SPEF1, SPMAP1, SPO11, SPRY2, SQOR, SRSF6, SST, SSUH2, ST18, ST6GAL2, ST8SIA4, STAB2, STAP2, STC1, STEAP2, STEAP4, STK3, STK32C, STK33, STOX2, STPG1, SV2A, SYCP1, SYCP2L, SYNPO2L, SYPL2, SYT1, SYT16, TAC1, TACR3, TAF3, TAFA2, TAGLN2, TAGLN3, TAL2, TAP1, TAPBP, TBR1, TBX15, TBX20, TBX5, TCERG1L, TENM2, TERT, TESPA1, TEX29, TFAP2B, TFAP2D, TG, TGDS, TGFB2, TGFB3, THBS1, THBS2, THSD7B, TM4SF5, TMED7-TICAM2, TMEM145, TMEM196, TMEM240, TMEM25, TMEM26, TMEM278, TMEM33, TMIE, TNFAIP8, TNFAIP8L2-SCNM1, TNFRSF10B, TNFRSF4, TNFSF13B, TNK1, TNS3, TPD52L1, TPGS1, TPO, TPPP, TPT1, TPTE2, TRA2A, TRAPPC9, TREM1, TRHR, TRIM10, TRIM15, TRIM2, TRIM31, TRIM40, TRIM69, TRMT1L, TRPA1, TRPC6, TRPM1, TRPM4, TRPS1, TSBP1, TSPAN12, TSPAN33, TSPAN8, TSPEAR, TTBK1, TTBK2, TTC12, TULP4, TUSC3, TWIST1, TYW3, UBE2E1, UBE3A, UBTF, UBXN11, UCP1, UGT3A2, ULBP2, ULBP3, UNCX, USP44, VPS52, VSTM5, VWA7, VWC2, WDR27, WDR49, WDR97, WFDC3, WFDC5, WNK4, XIRP2, XKR6, XKR8, YIF1B, ZCRB1, ZEB1, ZFP2, ZHX1-C8orf76, ZIC4, ZNF169, ZNF184, ZNF235, ZNF254, ZNF273, ZNF44, ZNF469, ZNF483, ZNF516, ZNF559-ZNF177, ZNF620, ZNF732, ZNF830, ZNF90, ZSCAN23, ZSWIM2
Column: 41467_2022_31488_MOESM11_ESM.xlsx-BCH_cutaneous_crude_model-Gene
Caption: the top DMRs that distinguish UV-mutant and non UV-mutant cutaneous melanoma patients (Supplementary Data **7**)  Supplementary Data 7

Genes (206): ABHD5, ACADS, ACTRT2, ADAMTS19, ADARB2, AKAP12, ALDH1A2, ANKDD1A, ANXA8, ARAP2, ARHGEF26, ASB18, ATP5MC2, BAHCC1, BCL2, BPI, BSX, CA13, CACNA1A, CACNA2D3, CACNG1, CATSPERT, CAVIN1, CD4, CDYL, CFAP276, CIDEB, CLIC1, CLXN, CNTN3, COL11A2, COL25A1, COL2A1, COL9A3, CORO6, CPA2, CPLX2, CRB2, CSRP3, CUX2, CXCL12, CXCR1, CYP2A7, DDAH2, DIP2C, DRD5, DSC3, DSE, EDN2, EGFR, EIF2AK4, EOMES, ERICH3, EVX2, FAAH, FAM20C, FBL, FBRSL1, FFAR4, FIGNL2, FLI1, FOXB1, FRZB, GABRB3, GBX2, GFRA3, GLI3, GOLT1A, GOPC, GP5, GPR63, GRAMD2A, GREM2, GRIN2A, GRM5, H3C7, H4C13, HAND2, HBG2, HHAT, HLA-DPA1, HLA-DPB1, HLA-DRA, HOXB3, HOXC9, HOXD4, IFITM5, IFNLR1, IGF1R, IGF2BP3, INA, INSM1, ISYNA1, ITGA7, JAK3, KLF14, KLHL17, KNDC1, KRT27, LIX1, LMF1, LRRC72, LTB4R2, MAD1L1, MAFB, MAP7, MCPH1, MEIS2, MGMT, MKNK2, MKRN3, MOCOS, MRPS18B, MSX1, MSX2, MUCL3, MXRA8, MYLK4, NAT16, NAV2, NHLRC1, NHSL1, NIPSNAP1, NKX2-4, NKX3-2, NOTCH4, NRN1L, NUPR2, ODAD3, OLIG2, PBX2, PCDHGA1, PDE11A, PEMT, PFKP, PIWIL3, PKP1, PLEKHN1, PPP4R2, PRDM16, PRKAR1B, PRKCZ, PRSS50, PSD, PTPRN2, RAB34, RARB, RBFOX1, REM1, RIPOR2, RNF17, RP1, RSPO2, RXRB, SALL3, SCAMP4, SERTM1, SFMBT2, SKI, SKIDA1, SLC17A9, SLC26A3, SLC68A1, SLC6A18, SLC7A7, SLFN11, SLFN12L, SNAI2, SNTG2, SPTBN1, SVIL, SYNGAP1, SYT11, SYT9, TAPBP, TAS2R38, TBCA, TBX1, TBX18, TCERG1L, TESK2, TGFB2, TGM6, TIMP2, TLX3, TMEM88, TNXB, TPBG, TRIM31, UNC5C, UQCC4, VARS2, VPS39, VSX1, VWCE, WHRN, WT1, ZBTB22, ZDHHC1, ZDHHC22, ZFAND3, ZGPAT, ZKSCAN7, ZNF311, ZNF732, ZSCAN18
Column: 41467_2022_31488_MOESM12_ESM.xlsx-TCGA_cutaneous_crude_model-Gene
Caption: top DMRs that distinguish UV-mutant and non UV-mutant cutaneous melanoma patients (Supplementary Data 7, **8**)  Supplementary Data 8

Paper: PMC9287446 (part 2 of 3)
